Paper: PMC10564658 (part 2 of 2)
Source: Rummagene, which extracts columns of genes from supplementary tables. Genes are given as human symbols even where the study used another organism, and not in the table's order.

Column: 401_2023_2630_MOESM2_ESM.xlsx-PM_hIPSCalignment-Congruent_proteins_between_hIPSC_data_and_postmortem_dataset_Z-scores
Caption: Supplementary file2 (XLSX 3302 KB)
Genes (1958): FLNC, SOD1, C1QBP, NIPSNAP2, TPBG, ITGB1, PEA15, TMPO, EIF2A, CYB5A, CASP3, TM9SF3, UFSP2, EPPK1, GCA, ACTL6A, ACAA2, SLC44A2, CASP6, APOD, TXLNA, NT5C, DPP3, SYN2, GPS1, SLK, PLS3, PLIN3, PPM1A, FKBP9, IMPA1, LARS1, DCTN4, NUDT9, ACP1, RAB39B, TIMCC, CAPZB, TM7SF2, CBR4, RAB8A, MRPL48, TCERG1, FERMT2, NME3, GSDME, CLPTM1L, TBC1D15, PDIA5, B4GAT1, RPL7, RHOA, PMPCB, ARRB2, TBCB, MACF1, ADO, KIF3B, RPL6, TCP1, ANXA6, GNG12, STAM2, MTFR1L, PIGK, GMPR2, TRNT1, RPL13A, BPNT1, UQCRB, EEF1B2, UBA6, PALLD, TP53I3, TIGAR, BLVRA, PIP4K2C, SQSTM1, CLPB, ARFGEF3, SLC3A2, MRPL19, PSMD1, PAICS, RHOC, PSMC1, PAK3, LPP, AP2B1, COXFA4, TBC1D17, PSAP, ZDHHC3, UBAP2L, GDA, S100A9, CHMP4B, ADK, MAN2B2, PRXL2A, VPS35, EIF3G, CAP1, SPTBN1, CYFIP1, DAZAP1, C3orf38, ENO2, CSNK2B, MRPL20, RUFY3, PPP2R2D, SPARC, AGAP3, SH3GL2, PTK2, PRPF40A, ABCB6, ACSF2, CLIC1, AP2S1, PIR, CDC42EP4, DHCR24, ALDOC, NIT2, FN3KRP, CYRIB, SRPRA, BRK1, PPP2CB, GSTA4, PRXL2B, ETHE1, CTSB, PDHA1, OARD1, SRGAP1, PRKAR2A, RAB23, DNAJA4, ZNF512, HARS1, RBM25, PSMA1, RAN, MACROD1, ILF3, SORD, HSPA9, STMN1, NDUFV1, PRDX2, P4HA1, CERT1, PGP, SUB1, NUDT5, GSTZ1, MAPRE1, SUMF2, GSN, GMPS, RPS3, PPP2R2A, CALU, ATP2B4, MYDGF, HADHA, SF3A1, HADH, PGM3, PRKACB, SLC16A3, PALM, GDPD2, PRRT2, TSNAX, NAGK, PPM1L, TSN, DPH5, ACTN4, PRKCSH, EIF5A, CFAP36, NUDT2, PYGL, ENDOD1, TXN, GNA13, CUL5, PCSK1N, CRYL1, QDPR, MRPL2, HACD3, KPNA4, NES, ASRGL1, RANBP1, GNAZ, ATP1A2, SNX5, ACOT7, MCAT, DCAF7, ROCK2, BCAT1, DOCK3, CAPN5, PRMT2, SNRPD3, UBASH3B, ANK3, FIS1, PYGB, NMT1, HMGB1, PSMB2, TMEM231, PANK4, PFDN5, FASN, EPB41, POLR2B, ENSA, TRIP6, ELOB, EEF1A2, ABLIM1, PALD1, SEC62, GSS, TBCA, AK2, PCCB, GATD1, PRDX6, GUK1, ARHGEF7, GDPD1, CTPS1, TLN1, CCT7, VPS36, SLC25A22, OS9, PDLIM4, NAA25, DNAJB6, TBC1D9B, STMN2, OXA1L, RPAP3, DNM1L, HAGH, CHKB, LACTB2, TOM1L1, EGLN1, PGK1, ADH5, LSM1, PSMF1, LYPLA2, RPL29, FDFT1, ITGAV, PFN1, MAGT1, APEH, YWHAG, ATP6V1H, COX6B1, RRBP1, NAT14, MRPS31, RRM2B, CAND2, GJA1, NAMPT, PDK1, TRIP12, CNRIP1, PSMB6, RPL5, MVD, TIMM9, LAMP1, KDELR1, HSPB8, UQCRC2, CCDC25, ABI2, CRB2, YTHDF1, HNRNPAB, ARL2BP, THRAP3, PDLIM3, ELP2, NPLOC4, KIF5C, UBR4, CLMN, ELP3, EIF3L, PPP1R12A, HSPA14, HIBCH, EVL, TRA2B, WNK2, ECHS1, GPRIN1, PRKCI, WDFY1, MICAL1, ARPC4, RABL2B, ARFGAP2, PREPL, CBFB, SAE1, UGDH, WDR13, TWF2, MCTS1, KIF21B, TBC1D13, PFAS, EIF5, NDUFB11, RPL3, SNRNP70, LRRFIP1, CSNK1A1, MEST, RPA2, CORO1C, GDI2, ENPP4, CNTNAP1, DNAJC7, MYL6B, CBL, ADPRS, ERO1A, SULT4A1, BROX, CERS2, AK5, STAT3, FKBP1A, ST13, MRPL13, ADD2, SRPRB, MGMT, SMYD3, SERPINB9, PSMC6, COPS4, GORASP2, NDRG2, GSTM2, PSMD9, CCT2, ERMP1, RPL35A, SGSH, EPB41L5, ANKHD1, SEC24C, LAMTOR2, PITPNC1, RAB22A, SNCB, BDH2, PSMA6, GCLM, ALDH18A1, DUSP12, RAD23A, APIP, SGTA, CRKL, FKBP2, ARHGAP1, TRAPPC11, RPL31, MYH9, STRIP1, UGP2, LAMTOR5, PFDN6, DUSP3, LGALSL, SAMHD1, GART, PTGES3, COG6, FKBP15, ME1, WFS1, EMC3, FAM162A, PPAT, HEBP2, SLC25A46, GLIPR2, PGAP1, WDR82, MFN2, TOM1L2, ATP9A, AASDHPPT, AP1B1, MAPRE3, RACK1, IFT122, MON2, GRB2, PSMD12, DHRS7, MRPL45, PDCD10, USP19, MMS19, GMPPB, RPL26, LARS2, NENF, SERPINH1, ANKS1A, CAMK2D, PSME2, POLDIP2, METTL26, BCKDHB, ALAD, ABI1, GOLGA2, PTPA, PDHB, FMNL2, BTF3L4, SFN, CCDC88A, AARS2, RAC1, CRYZ, NCSTN, GOT2, MYL6, RABGGTA, PPM1F, AIMP2, SHOC2, GLB1, RPS6, PSMD13, HNRNPA3, CFL1, ATP6V1G2, RPL27A, CPOX, PABPC4, PFN2, NACAD, PAXX, TRAF6, MYADM, TRIM36, KIF1A, S100B, ATG7, RAE1, ITPKB, ERGIC1, PTGR1, MPP2, EPB41L3, BCAT2, RPS5, LRP2, ADAP1, HID1, GFPT1, PSMD10, TP53RK, ALDH4A1, SIRT2, MRPL53, DBNL, CLPP, RPS19, FDPS, PTBP1, HDHD3, PLXDC2, CYFIP2, FUCA1, GDE1, RPS8, VWA5A, HDAC2, TMEM245, JPT1, STAT2, HSPA1B, APMAP, CSDE1, BLMH, ETFA, MRPL49, SKP1, WASF1, H1-10, DCK, RPL24, HEXB, H1-5, CMPK1, MRPL14, ANXA11, POGLUT1, IST1, PLEKHA5, PARK7, PRKCA, PCMT1, PPA1, ATCAY, RBP1, OSGEP, HDDC2, BBS9, HNRNPUL2, AHSA1, H3C15, EIF5B, DNAJB2, ATL2, RANBP9, MRPS17, WDR1, DKC1, TOMM34, NOP58, EPB41L2, STRN3, STX5, NCK2, S100A11, DDOST, GFM1, CNPY4, PDE4DIP, CNDP2, YES1, RPS18, RPL9, TNC, ATE1, DBN1, MRI1, MCCC1, PKM, ALDH16A1, MAP2, MINPP1, NUDT3, DPP9, HINT1, EIF4H, ARPC5, RUSF1, IPO7, UBE2G1, ABRAXAS2, NUDCD3, AKR1B1, SDSL, CCDC124, COL1A1, PUF60, MTX2, CAB39, CBR3, PSMB5, PPIL3, SNRPA1, ASMTL, NECAP2, EIF2S1, MVP, SND1, DLG3, SCRIB, CPT2, SF3A3, NUDCD1, AASS, DRG1, CRMP1, TAF15, PGM1, SH3BGRL3, YWHAQ, TPPP, TRAPPC4, AGPAT4, EXOC7, ELMOD2, DENND10, CKAP4, MOB1A, ABCF3, PTGFRN, KARS1, LIMCH1, NDUFAF1, KHSRP, NAPB, AMPD2, DNAAF5, CRBN, RAB3C, YWHAE, MTHFD1L, AIFM1, SNCG, FH, GSTT2B, RDX, RAB12, RAB6B, STX7, RPL10, TUBB, CEP41, UBXN4, PSMA5, EIF4E2, ARHGAP17, AMPH, AK4, HNRNPK, DCXR, MATR3, HNRNPL, CFL2, HNRNPU, CMBL, APRT, TM9SF2, PRKCB, BSG, PRKAB1, ARAF, A2M, LYPLAL1, HSDL2, PTBP2, CDV3, HADHB, CLIP1, TXNRD2, GNL1, NRGN, UPF1, STON1, PI4K2A, PSPC1, PLCL1, UBE3A, PEBP1, PLCXD3, SSR4, TCAF1, RAB21, HPF1, UBA3, ACYP2, PRKAG1, RAP1B, HSPD1, AP3B2, NUCB2, LIN7A, NIPSNAP3A, CORO1B, HERC4, EML4, LSM2, SNX7, MTCL3, CHN1, NAXD, RUFY1, VCP, DGUOK, NAXE, HECTD1, HNRNPH1, ARPC2, CDS2, RPS6KA5, ARL10, STK38L, PPP4R2, FABP7, STRN, HPRT1, SEC61A1, ATP5IF1, GSTO1, PREP, GALE, USP8, PPP5C, TWF1, GRIPAP1, BASP1, PPT1, AK3, MRPL44, BCAP31, PSMB3, ACAA1, SUCLG2, RASSF2, SNRPA, GPC4, GLRX, PSIP1, STIP1, EIF1AX, RABGAP1, RAP1GDS1, PSME1, ACBD5, PDP1, EIF2S3, HDHD2, MAT2B, SIAE, DNAJA3, PSMC5, PSMD14, TBCC, TMEM109, TXNRD1, OLA1, AGPS, ZYX, PLCD1, GOLGA3, BABAM2, L3HYPDH, ETFB, BBOX1, EIF3M, LZTFL1, BCL2L13, B3GAT3, CETN2, MTOR, MAP2K6, COPG1, HSPA4, CALB1, COMT, LHPP, PLOD3, SCRN1, WASL, HARS2, PYCR1, POR, GSTP1, VPS16, KIDINS220, CFAP20, ACOX1, RCN2, ESYT2, S100A10, ARMCX1, SH3GLB2, DDX39B, STT3B, RPS15A, RPS26, TFG, CSRP1, RPE, PSPH, PPP1R9B, AGPAT5, PLPBP, PYCR3, LSAMP, ACSS2, CYBC1, HMGN3, TNPO3, PRPH, TST, RCN1, PPP1R7, ATP2C1, KIFAP3, AIMP1, ABHD10, FHL1, PSME3, HNRNPH2, STOML2, DICER1, NAE1, MAPK14, XPNPEP1, NAGA, G6PD, RPS12, REEP1, VCL, GNAS, PAPSS1, UBR1, CUL4A, PAFAH1B2, UBFD1, STK24, ADSL, GYG1, ARPC1A, EHBP1, SF1, UNC119B, FLOT1, BRSK1, WDR54, PPCS, SQLE, EIF2AK4, RPL19, GABARAPL2, SRRT, CST3, LDAH, MTR, SMG9, SPART, LTA4H, PSMA3, APP, ARIH2, BPGM, TOM1, CPNE3, RBBP4, ITPA, RAB4A, IQGAP1, OGDH, VPS26A, U2AF2, TF, OPA1, PUDP, PLXNA1, SLC2A1, PABPC1, RPL23A, TMEM11, MTMR9, ARVCF, STT3A, CDC42, EIF3B, ACTC1, DNM3, EPHX2, GMFB, PSMA4, PCYOX1L, GCN1, LAMC1, MTAP, RAB8B, C4B, ATG3, DCTN2, USP14, EIF3E, IPO5, CYP51A1, CRYZL1, PNPO, SNX6, THY1, ABHD16A, MTMR1, MT-CO3, USP7, ADPGK, RASA1, GMPPA, ARPC5L, MRPS2, SNRPN, HMGCL, PGM2, MARS1, MAP7D1, COPS3, TPR, DLST, GYS1, SUCLG1, CD276, ERG28, DHX15, YWHAZ, DUT, NUDT21, ANXA2, SF3B1, SCG2, CHL1, MRPL37, COQ9, SEPTIN2, NFU1, CAD, VPS28, MIF, FAHD2A, PGAM5, CA2, UBE4A, MIPEP, BAX, DNAJB1, ZC3H15, SIRT3, AAMDC, PPME1, SPON1, NTMT1, EIF3A, BDH1, IARS1, WARS1, RPL11, TAGLN2, AHNAK, SRGAP2, CAMSAP1, CUL4B, PGM2L1, PDE6D, CAB39L, AGFG1, KHDRBS1, PTRH2, TXNDC5, LMNA, STK4, ANP32A, PGRMC2, RPL13, PSMA2, SBF1, TAGLN3, RPAP1, S100A13, CD63, CSRP2, PPFIA3, MAPKAPK2, DIP2C, ACAD11, BZW2, UBE2N, CAPZA1, RPS3A, EIF3J, CTNNA1, SESTD1, ARPC3, FBXO2, CNPY3, SGIP1, SORT1, RPS24, MRPL58, TTC38, LMF2, AAK1, ERH, RPS13, ADD3, APLP2, REEP5, CORO2B, PRKAR1A, EIF3F, ACTR1B, CD44, NME7, FN3K, HSP90AB1, SYNGR1, WLS, CHID1, PIP4K2B, APEX1, NME1, EIF3I, NDUFC2, SMAP1, IGF2R, BLVRB, PDE12, DCPH1, NDRG1, CTPS2, PRDX3, SORBS2, RABL6, PDLIM1, HSPBP1, SF3B3, GRPEL1, IFI16, RPS4X, FXR1, SHMT2, ELAVL3, SLC27A4, SBF2, CMAS, PACS2, GSPT2, NUMA1, DARS1, CAMSAP3, MTX1, RIDA, LBR, HMGN4, WDR19, PPP2R5B, BKGD, ARL2, PDIA4, SRSF2, TBCE, ATP6AP2, DARS2, GEMIN5, IMPDH2, NOP56, NMD3, UBQLN4, OTUD6B, CPT1A, AHCYL1, RELCH, PTRHD1, CBX3, HNRNPUL1, COX17, TMOD2, MRPL9, STAMBP, AK1, CSTB, CIAO3, S100A6, ARL8A, CNTFR, SNX12, SRI, AKR1A1, CLU, EZR, LMCD1, ACTR10, ATP6V1C1, MBLAC1, FABP3, RAB5C, UBXN7, PCBP1, TNPO1, PDCD4, RRAGD, PRPSAP1, SLC30A9, CCS, FAHD1, TTYH1, PITPNA, SRSF3, PLXNB2, ILK, COL6A1, ECI1, ATXN10, RPL37A, RALGAPA1, AKAP12, TRIM28, UBE2Z, PDCD5, CLTA, HMGB2, OGFR, ETFDH, LZIC, ANXA7, ENOPH1, SCO1, EPDR1, ACOT9, CLCN6, VDAC1, SMS, SDF2L1, CRABP1, CACYBP, FKBP3, MRPS18A, MRPL39, EEF1D, DFFA, ENAH, NCALD, NHLRC2, FXN, NRBP1, BOLA2, POLR2C, POFUT1, UBQLN1, TOP2B, PCNA, EIF3K, RPN2, MYO6, TMED10, GET3, EPRS1, HDLBP, PTS, FABP5, DTYMK, CZIB, TPM4, RPLP2, LSM12, DCTN3, RPL18, KGD4, HSPA2, SEPTIN7, PDXK, MRPS5, GNB4, MRPL41, GGCT, RBM39, GTPBP1, DYNC2H1, UCHL3, NECAP1, TAOK1, GNAI2, HSPA4L, CD200, ZC3H7B, TTC9C, KYAT1, TOMM20, ABHD14B, VIM, ARHGAP12, TARS2, ARL6IP5, RCC2, PPP3CA, RPS25, EEF1E1, ATP5F1A, PPP4C, ELP1, TXNDC12, DHRS7B, SDHA, RPLP0, TFCP2, PPP1CA, CNOT9, NIPSNAP1, EEF2, WDR35, COMMD9, MT-ATP6, NIBAN2, CD59, VAT1, SMAD2, EIF4B, H6PD, EIF2S2, ABHD12, HNRNPH3, PSMB1, ARHGEF2, OPTN, DAG1, IAH1, CPNE1, ACOT13, ARFIP1, CNN3, TRMT11, GANAB, OSBPL9, SEPTIN11, SLC7A5, FNDC3A, DDC, TCEAL3, CTNND1, GPD1, PFDN1, ERLIN1, SH3GLB1, LGALS3BP, ACTR3, BAG3, PPP2R5D, TALDO1, NT5DC1, ZC3HAV1, SHROOM2, MLEC, GUSB, CAMSAP2, DPP7, DTD1, VPS52, EIPR1, SCRN2, DTNA, TECR, ACTR1A, PURB, ATIC, PRPS1, FNTB, ATP13A1, HCCS, DPYSL3, AARS1, DTX3, CNTN1, LLGL1, DYNLL1, CLTC, RMDN1, TBL1XR1, TIPRL, LRATD2, FARSB, NAP1L4, NIF3L1, AIF1L, ACTN1, PRDX5, FLAD1, ANXA5, DIS3L2, GHITM, ATXN2L, RBMX, RAP2B, SET, CDK5RAP3, SNX9, GAP43, UCHL1, NMT2, FNTA, LRPPRC, CCDC6, TMOD3, LRRC47, CPPED1, DDB1, HEBP1, HMOX2, DNAJA1, WDR7, PARVA, UROD, PPP1R11, OAT, CREG1, BAG2, ATP6V1B2, TPM1, TRUB1, PICALM, AAGAB, KYAT3, TKFC, ESD, OGA, TMOD1, NHERF1, SPG7, AFDN, LRSAM1, MARCKS, ABCF1, GNS, AGL, TMCO1, UBE2L3, CHMP2B, LMNB1, TLN2, NPTN, ACIN1, PDPK1, HECTD4, RPL28, GCDH, TARS1, TPI1, NUDT16, CAPRIN1, PFDN4, SSB, ERI3, NDUFA2, PURA, RAB6A, NANS, VPS50, NDUFAB1, EMC7, BAIAP2, S100A8, PSMD7, CAMK2B, ERP44, EBP, UBXN1, GNPDA1, HDAC6, ME2, MRPS7, DCTN1, RSU1, SSR1, PSMD5, SEZ6L2, GALK1, HEATR5A, PNP, PIN1, NPEPL1, RAPH1, EIF1, RARS1, ASAH1, EML2, RPS21, NAP1L1, OSBPL1A, MYH10, GBE1, APPL1, TMEM41B, DOCK1, CLUH, ALG5, LY6H, MAP2K4, CTIF, SNRPD1, PSMB8, MPC2, HSPG2, PSMB7, GPAA1, FARP1, SEPTIN8, VARS1, EDF1, ATAD1, TXN2, DNPEP, IPO9, IVD, ATP6V1E1, IARS2, KIFBP, PRCP, RPSA, CALB2, ADGRL3, ANXA1, CRAT, ISG15, PEX11B, LARP6, RNH1, CHP1, CLINT1, RABGGTB, MRPS35, RPS20, SPTAN1, ISOC2, GAA, ALDH1B1, EARS2, ARF4, EEA1, TMSB4X, DDX19A, ACTR2, PDCD6, TMEM106B, IP6K1, GFUS, EIF4G1, GIT1, EXOC3, NAA10, SIRT5, L1CAM, LASP1, GOPC, MANBA, DNAJC13, RPL18A, DSTN, DENND5A, ATXN2, CDC37, HSPH1, FLNB, PBXIP1, MAP2K1, PIGT, RBBP9, NEK9, RPL21, HMBS, CTNNB1, HDGF, ELMO1, EIF4A1, ARHGDIA, RPS6KA3, PRPS2, GYG2, CKB, OCIAD1, STRN4, PA2G4, SLC25A24, UBE2R2, NID1, ALG1, RETREG3, AGRN, SEC23A, TARS3, PPP3CB, LRRC59, DNAJC6, SCP2, IQSEC1, XPO7, TGM2, DMXL2, CD99, IGF2BP2, SRP19, TES, GLUL, SNRPD2, ADISSP, IPO13, DHTKD1, MYO1C, RELA, RHOB, APOL2, DNAJA2, SH3BGRL2, ADI1, USP47, SCD5, CPSF6, TELO2, THYN1, ACADVL, COL18A1, TRIM21, PSMG1, UBLCP1, IDH1, COMMD8, MPDZ, CAST, DDX17, SERPINB6, GBF1, ARPC1B, PPIH, ATP5PB, TRAPPC3, NDUFA13, MSN, MT-ND1, SNF8, PPFIA2, KPNA6, WBP2, NUCLEOLIN, ARIH1, ANKRD13A, NUDC, SRC, TAB1, HLA-B, SEC24A, RPTOR, VAPA, QTRT1, CNOT12, TPP2, SEPTIN10, PRPSAP2, MAP4, FUBP1, SEC23IP, MRPL18, AHCY, PRDX1, MTMR2, COASY, PHKB, DDAH1, UBE2M, SYN3, RANBP3, MMAB, PRKAA1, AKR1D1, FKBP4, LIMA1, RFK, DNAJC10, SCD, MYL12A, PITPNB, POFUT2, MDH1, EHD3, RABL3, ARSA, UBE2H, RPL34, PLCB1, EIF6, TKT, EIF3H, PGAM1, EIF2B5, MARCKSL1, ANXA4, AGPAT1, VAPB, PDS5B, NDRG3, SDF4, HECW2, C8orf82, DDX42, ACBD7, RECQL, KPNA3, GAPVD1, VPS18, MPST, VPS29, KIAA0513, ECPAS, GSTK1, PDLIM5, SNRPF, CLIC4, MARK1, LAMB2, ACAD8, RPA3, NARS1, MRPL11, ECH1, JPT2, SEC31A, SDHD, GSTM3, POGLUT3, NSUN2, CAMK1, EFL1, ACADS, SRSF7, PEX14, RPL12, NUDCD2, GPD2, SNCA, ALDOA, PROCR, ELOC, TUBB4A, FAM120A, TPD52, PPP2CA, YKT6, PIN4, DIABLO, PTMA, RABIF, ADGRG1, AKR1C2, PRDX4, DDT, NUTF2, FLNA, HTT, LUC7L2, RBM12, KRT1, MSI2, BRAF, NAP1L5, TMLHE, CAPS, PPP2R5E, GSTT1, GCLC, USO1, ATP5ME, RTL8C, EPN1, VPS33A, MAPK12, GRHPR, HNRNPA1, MRPS14, DHX36, FBXO21, TUBB6, NXN, TIMM10, EIF4A2, PSMA7, VCAN, AP1M1, ACO1, HGH1, EIF2B1, PLAA, EIF3C, INPP1, OSTF1, IDE, RHOT1, SART3, NDUFB1, YARS2, MSI1, PACSIN2, HSD17B7, TECPR2, GSPT1, RHEB, LMAN1, SEPTIN9, PSMD8, SUOX, SURF4, QPRT, ATP1A1, CASTOR2, MPI, RANBP2, SARS1, DDRGK1, FAF1, SERPINB1, NCS1, GFAP, MTPN, CYB5R1, DPY19L1, UBXN6, PPA2, TTYH3, NUDT16L1, ASAP1, VBP1, PBLD, KIF5A, PSAT1, COPS5, RPL27, PLEC, TPD52L2, CHORDC1, DNPH1, SEC13, FDXR, NDUFS6, TPT1, HSD17B4, AKR7A2, AP2M1, QARS1, EDC3, MRPS30, NUDT11, LRRC20, CAPZA2, PTGES2, LAP3, WDR44, HSPB1, VPS4B, FLII, GSK3B, NUDT4, CELF2, SERBP1, SYNM, GLOD4, MAVS, SOD2, RPL32, PTMS, TMX2, SEC22B, DBI, GLRX3, PCP4, TIMM8A, HIBADH, SNU13, DNASE2, EIF3D, EWSR1, CARHSP1, RMND1, PRKACA, EHD4, LGALS1, CAPNS1, SMC3, SDC3, USP11, SYNE1, CCDC43, BANF1, PMPCA, STK32C, YWHAB, SYAP1, CPD, SLC12A2, DCTD, RPS29, HNRNPA2B1, CTBP1, PAFAH1B3, WDR5, VANGL2, CPNE2, PRR36, RPS10, TTLL12, VGF, MAP2K2, BPNT2, PLCG1, RAB9A, GDAP1L1, MOGS, MESD, GGPS1, TAGLN, HDAC4, TMEM70, PCNP, CRELD2, TMED8, SDF2, ICMT, TPP1, PHPT1, UBE2I, DNAJC11, CAMK2A, ACOX3, KATNB1, DDX5, MRPL23, UBA2, KIF5B, CLIP2, CDC50A, IFT140, GOLGB1, ARMCX3, LANCL1, GIPC1, SPATS2L, FGF1, MYG1, TSG101, HK2, MOCS3, TXNDC17, DIP2B, PDE1C, ARF5, RABGEF1, DENR, RER1, COG2, PDCD6IP, CAPN2, RRM1, BRCC3, TRMT112, MRPS26, EIF4E, FASTKD4, TXNL1, MROH1, GPM6B, SNX4, PTEN, HEXA, PEX19, PPP2R1A, B2M, RPL15, DERA, RAB35, FARSA, CALM3, NIT1, COLEC12, PRMT5, GSR, DCPS, CTTN, SEPHS1, ENO1, EEF1G, MRPL46, HDDC3, GLS, LDHB, UBA1, HPCAL1, DMAC2L, CAPN1, RPL4, RPS15, ERAP1, ALDH7A1, DDX24, CALD1, MAIP1, COX5A, PLRG1, RPS27A, HK1, NAA50, SMC1A, MYO9B, OSBPL2, JMJD7, GLO1, KATNAL1, CD99L2, MAN2C1, SRP68, SORBS1, CBR1, CRK, RHOT2, ADRM1, EIF2B3, RPS2, DYNC1I2, CARS2, SF3B2, RNPEP, UBE4B, PRKCE, MEAK7, ARHGEF10, PEX5, DAP3, ALDH1L2, MRPS27, GOLM2, ACYP1, PPP6C, CAMKV, H1-0, FBL, GNB2, RPL36A, VAT1L, PSMC2, ACADSB, DYNC1LI2, MT-ND4, RANGAP1, RAP2C, METAP1, CLTB, LDHA, COMMD3, RAD23B, ZW10, RPL14, PFKP

Column: 401_2023_2630_MOESM2_ESM.xlsx-TDP43_synapticinteractors-Protein_ID
Caption: Supplementary file2 (XLSX 3302 KB)
Genes (864): HNRNPK, SPTAN1, ANXA1, PRKCE, MT3, VPS45, ARHGEF7, VAMP7, IL1RAP, DNM1, RAB6A, ATP2B2, RAB3C, ARL8A, GDI2, RGS7, CPT1C, GAP43, SVOP, CPLX2, PTPRZ1, VCAN, CADPS, GUCY1A1, PDPK1, NTM, DPYSL3, KIF3A, NT5E, SNTB1, EPHB2, STX12, EXOC4, RPL31, RPL12, RAB35, PFN1, UTRN, VPS18, PAK3, HNRNPR, GUCY1B1, YWHAG, NAPG, AAK1, PTK2, CACNA1E, FAIM2, CLTC, PPP1R2, SRGAP2, RPL5, DLG2, HCN4, CUL3, RPL34, PLXND1, GRIPAP1, PTPN5, NRCAM, DLG1, STXBP1, GLRB, ARPC5L, ENO1, LAMP1, TRPV1, GSK3B, HNRNPM, APP, PLCB3, CTNNA2, USP8, MAPK10, NECAP1, AP3D1, FXYD6, OLFM1, STON1, GRM3, INPP4A, IGF1R, ADGRL1, SIRT2, KCNAB2, MAPK9, SNTB2, KCNN3, HNRNPA2B1, SEPTIN4, PLCG1, GRN, ADCY8, CDK5, TRIM9, SNX1, ARHGEF2, CANX, ABHD17C, GABRA2, RAB33B, ATP6V1D, EPN1, SST, ALS2, DLGAP1, RAB11B, SYNJ1, CAMK2G, MAP1A, SERPINE2, SCN8A, ACTBL2, RPS23, NF2, ZDHHC5, RAB6B, ARF6, RPS12, ZDHHC17, EIF3A, VAMP2, DNAJA3, PRKAR2B, LIN7C, HNRNPL, PPP2R1B, VDAC2, YWHAZ, CHN2, RPS3, DPYSL2, PDZD11, PRKAR1B, DBNL, PCBP2, ABHD17B, CALD1, HRAS, SYN1, RTN3, CD2AP, ENO2, RAB3B, ACTR2, ATP1A3, PDLIM5, RPL13, MARK2, DNAJC5, GRIA2, RPS28, EEF1A2, ENAH, RPL21, CAD, EPB41L3, CDH13, EIF2S2, RPH3A, RAB3A, SH3KBP1, APC, GPM6A, PLCB4, DNM1L, NTRK3, SIGMAR1, TRAPPC4, AKAP12, GABRB3, NSF, EPHA4, RPL22, APBA1, LGI3, AGRN, EXOC3, SLC16A7, ADGRB3, PPP2R1A, SEPTIN7, NCAM1, HCN2, PTPRF, PRKCA, SYNGAP1, ITGB5, COMT, ACTR3, ADD3, RPL36A, ITPR1, APOA4, ACTN1, CACNA1B, UNC13B, L1CAM, SGTA, PEBP1, ASIC1, C1QBP, YWHAH, EIF2S1, DIXDC1, AP2S1, CTTNBP2, ALDH1A1, RAP1A, RPS27A, GNAQ, HNRNPDL, AKAP9, FXR2, CYFIP2, DYNLL2, SRC, RAB21, SLC2A13, NDEL1, TOR1A, ATP6V0C, SNAPIN, ARFGAP1, FGA, ATP1A1, SLC9B2, SCN2A, VTI1A, STX6, ATP2B4, C4B, KCND2, RIMBP2, ATP6V1E1, SLC1A3, MYO5A, GRM1, RPL23A, SLC6A5, TSC1, GOT1, RAB13, ZNRF2, SPARCL1, KCNA1, SLC4A10, DNAJC6, NOS1, PPFIA4, NPTX1, CORO1A, ATP6AP1, ATP1A2, SLC1A2, STXBP3, MYH9, EPB41L1, NCSTN, KCNA2, BSN, OGT, SNTA1, MTOR, RPS15A, RPS24, RAPGEF2, MAPK3, WNK1, BAIAP2, KCTD8, GAD1, MYO9A, VGF, SYT7, VPS16, SDC2, CLCN4, VPS11, FGF12, TPBG, RPS4X, NRXN1, PAK1, RAB8A, CASK, APC2, ATCAY, HNRNPA3, GRM7, UNC13A, IGSF8, SYT6, SEPTIN3, RPS18, MOB4, TMED9, RAB18, DAGLA, TPPP, GPC4, PICALM, APOE, CNTNAP1, EMB, MPDZ, NIPSNAP1, SNX14, RALA, RPL32, SNCA, DES, SPTBN1, ABI1, SLC17A6, MTMR2, ROCK2, SYN3, SLC30A1, MKLN1, IFNGR1, PENK, MYH10, SYNGR1, RPL4, TTYH1, PAK2, ARRB2, DNAJB1, ITGB1, MAP1B, RPL18A, PRKCB, ADD1, AP1S1, SLC6A7, GAPDH, ITGA3, ARHGEF9, VPS33B, ARHGDIA, CAMK4, SYN2, MADD, MPST, KCNA4, GPR37, HNRNPUL1, PPA2, DGKZ, RABEP1, RPL19, RAB1A, SLC8A1, AP2B1, ATP2B1, PSMA3, IGSF11, SYT1, P2RY1, RPL7A, LAMC1, CAST, RAB4B, AGAP2, PPP3CB, ATP6V1B2, DLG3, NTNG1, SNX6, CTNNB1, CDC42, PCDH17, FLNA, ANK3, TNIK, RAB2B, PRKAR2A, PRKACA, ARHGAP22, CNN3, ADAM11, CFL1, RAB5C, BORCS5, LRP4, STX1B, SNX4, CXADR, STAU1, KCNA6, FBXL20, ABR, KPNA1, DVL3, SNAP25, SLC32A1, AKT1, CNTNAP4, STXBP5, BCAR1, FUBP1, PTEN, MYD88, EIF4G3, CPE, MFF, HTT, RPL3, GDI1, PRKCD, GAD2, MARCKSL1, HSPA8, SEPTIN6, RPLP0, SPARC, SLITRK2, ATG9A, PACSIN1, RPS14, ERC1, EIF5B, PCSK1, PLXNA4, SH3GLB1, ADGRL3, SRCIN1, PTPRN2, COPS5, ATP6V0A1, RPS17, SEMA4C, DGKE, RAB5B, RGS7BP, LIN7B, VPS35, RAB5A, FLOT1, CACNB1, SYT2, PSMC4, ATAD1, DBN1, HPCA, CAMK2D, STX2, GRIA4, EIF5A, EIF3I, PPP2R2A, ENTPD1, PRNP, SNCB, RPS6, PLAA, RPL18, NCAN, RPS2, RAP1B, STAT3, ATP6V1A, ABHD17A, RPL6, SDCBP, CACNA2D1, ITGA7, APBA2, KALRN, CADM2, CDH2, BCAS1, HNRNPF, SYT3, SIPA1L1, SLC16A3, HOMER3, VAMP1, CYTH1, TUFM, CRKL, NGFR, PDYN, SNAP91, ARRB1, PCLO, SYNJ2, DLG4, GABBR1, PSD2, SYP, GNB5, RANBP6, PSMC5, PPP1R9A, USP14, RPL8, NPTN, ACTC1, RPL27, CLSTN3, TH, GLS, NEFM, CAPZB, ASAP1, NOS1AP, RPS20, PPFIBP1, CNTN2, RPL14, SPTBN2, RPL24, TMUB1, RAB2A, PPP3CA, ICA1, RAB8B, ITGB4, SLC3A2, RASGRP2, SHC3, HAPLN4, CAMKV, CLTB, HIP1, RALBP1, SLC4A8, AQP1, ERC2, BACE1, PSMA7, SEMA4B, HNRNPH1, SV2A, PLS3, NEFH, UBE2I, SH3GL3, PNOC, YWHAE, GRM5, PIP5K1C, LPAR1, RAB4A, PPT1, NTRK2, NGEF, VAMP3, NAPA, PSMC2, SLC2A3, RELA, PPFIA1, LAMP5, PHB1, LASP1, RPL10A, VAC14, KCND3, PDE4B, RTN1, ATP1B2, ARPC2, GRIN2D, TRIP4, TNR, KPNA2, GRID1, EIF2B2, NCKAP1, SOS1, PTPRN, CLTA, EIF1AX, BRSK1, TAOK2, CYP46A1, TSC2, ATP2A2, NRXN2, CTNND1, EGFR, FLOT2, HNRNPA1, ATP6V1H, AP2A2, SCRN1, MAPK1, FGFR2, UNC5C, PTPRS, ADAM23, TRIM3, ROGDI, GNG3, SORCS2, RPS21, NDE1, GPHN, OPHN1, DLGAP4, C1QA, STON2, AP2M1, AFDN, FKBP1A, EIF4E, TRIO, RPL17, HIP1R, SEPTIN11, CALB2, BLVRB, SLC8A3, SNAP29, BIN1, C1QC, CDH6, SYNGR3, RPSA, HSPB1, ATP6V1G1, STRN4, GOPC, RPL35, RPS9, GIPC1, PRKAR1A, PPP2CA, FGB, BMPR2, GRIA3, VDAC3, SCN1A, SEPTIN2, PI4K2A, MGLL, P2RX7, SV2B, NF1, CLCN3, PRPH, PLG, RAB12, FARP1, RPL28, PABPC1, HAPLN2, RPL9, ABL2, VCPIP1, ARF1, TBC1D24, PTK2B, DNM2, GRK2, YWHAQ, RPS25, PPP1R9B, RPLP2, CACNB4, LGI1, RAB14, SORBS2, PTPRA, CPEB4, NCDN, INA, WFS1, ARFGEF2, AKAP7, SH3GLB2, ARF4, PLCXD3, PPP1CA, RIMS1, RPL15, CYFIP1, VDAC1, SYT5, DNM3, UNC13C, MAP2K1, SLC16A1, EIF4G2, ALDOC, PHB2, MICAL1, NCK2, YES1, ADD2, SCAMP1, PTN, PDE2A, RAB27B, EFNB1, PLCB1, MAPT, PHACTR1, GRIN1, MAGI2, GIT1, APBB1, HNRNPAB, STX1A, ITGA5, PALM, PAFAH1B1, ABI2, ATP6V1G2, MAP1S, CAMK2B, MACO1, DIAPH1, CNKSR2, DCLK1, CAPN5, SLC6A1, SEPTIN8, SLC2A1, RPS13, EIF3D, AKR1A1, FBXO2, STX7, STRN, NCS1, RAB1B, PGRMC1, CTSD, ARHGAP39, SYNPR, RPL29, SLC8A2, SLC29A1, KIF3B, KIF3C, EEF2, CRK, RPS10, MECP2, HNRNPH2, FCHSD1, MAP2, DAPK1, RPS6KA1, PLD1, PPFIBP2, TANC1, RPL30, SNPH, ACTN2, CNTN1, SEPTIN5, SNX27, SACM1L, SLC6A9, AP1S2, COPS4, RTN4, CLU, STK38L, NDUFS7, ARL6IP5, EIF3B, FGG, WASL, VCP, SYT11, SEC22B, MDGA2, PRKCG, ILK, CADM1, RIMS3, SCGN, RPS11, AMPH, STK38, LYN, IQSEC3, CLPTM1, TUBB2B, CACNG8, CADM3, SCAMP5, KIF5C, CAPRIN1, CAMK1, HAPLN1, SLC6A4, MACF1, RPL23, PACSIN2, DDC, C1QB, PFN2, CDH11, HOMER2, CRYAB, MME, FXR1, ERBB2, NRXN3, TPD52, PPFIA2, YBX1, RPL11, RAB3D, SYAP1, WASF2, CAMK2A, DST, ANXA5, DBI, SV2C, RGS17, SARM1, MAPK14, GIT2, CTTN, CALB1, INSR, TMEM163, GABBR2, KCNMA1, TIAM1, HNRNPD, CDK16, CTBP1, SPART, ANO6, SLC6A11, MPP2, ELAVL1, DMD, RPS19, ARL8B, ATP6V1C1, PIN1, ABHD6, WDR7, MAPK8IP1, FMR1, BCAN, ANK1, ATP2B3, KCNC3, ATP6V0D1, RAC1, DMTN, FYN, PICK1, PRKCI, SHARPIN, SORT1, SNCG, STX16, RPS15, RPL38, DGKB, NEFL
